Paper: PMC5840810
Gene lists read by software from the paper's tables and supplementary files (Rummagene). Names were converted to human gene symbols, whatever the organism studied; row order is not kept.

Column: 12859_2018_2104_MOESM4_ESM.xlsx-DAMO_dinuc_-_DAMO-TF; 12859_2018_2104_MOESM4_ESM.xlsx-DAMO_-_DAMO_PFM-TF; 12859_2018_2104_MOESM4_ESM.xlsx-4bit_shape_-_4bit-TF; 12859_2018_2104_MOESM4_ESM.xlsx-JASPAR_shape_-_JASPAR-TF
Caption: of three, and the mean difference for every TF are shown in Additional file **4**  Table S4. AUPRC and AUROC differences between model pairs by TF. (XLSX 32 kb)
Genes (68): NFKB1, E2F4, SP1, GABPA, NR3C1, MAFK, FOSL2, GATA1, HNF4A, USF1, ZEB1, RFX5, POU2F2, TFAP2A, ZNF263, FOS, HNF4G, TCF3, SPI1, SRF, IRF1, MYC, BHLHE40, JUNB, HSF1, ZBTB33, YY1, CREB1, STAT3, FOSL1, TCF7L2, FOXA2, STAT1, ELK4, THAP1, GATA2, PAX5, GATA3, EGR1, E2F6, ELF1, FOXA1, TCF12, USF2, SP2, EBF1, REST, CTCF, NFYB, E2F1, NFYA, ZNF143, NFIC, RXRA, MAX, ARID3A, ESRRA, ELK1, FOXP2, CEBPB, MEF2C, MAFF, ETS1, JUND, MEF2A, TBP, NRF1, TFAP2C
